Paper: PMC7960542
Source: Rummagene, which extracts columns of genes from supplementary tables. Genes are given as human symbols even where the study used another organism, and not in the table's order.

Column: main.nxml--Orthologue
Caption: After excluding these proteins, the final list of putative Ari-1 substrates contained 16 proteins (**Table 1**)  High confidence putative Ari-1 substrates-ATP6V1C1GUSBFAM13AGNPDA2OPN4CYHR1GSTO1NIM1KNSFEIF1AYPSMA3LRRC58ATP6V1A
Genes (13): PSMA3, ATP6V1A, GNPDA2, FAM13A, OPN4, EIF1AY, ATP6V1C1, NSF, LRRC58, GSTO1, ZFTRAF1, GUSB, NIM1K
